Paper: PMC8595141
Gene lists read by software from the paper's tables and supplementary files (Rummagene). Names were converted to human gene symbols, whatever the organism studied; row order is not kept.

Column: fphar-12-731377.nxml--Symbol
Caption: the detailed information of the 77 targets of NFPX on ARDS is shown in **Table 2**  Targets of NFPX on ARDS were screened by network pharmacology analysisARNCOA2ADAALOX5APODCD40LGCRATCRPCTSDEGFREIF6EPHX1GFAPGPHNGSTM1ICAM1IFNGINSINSRIRF1MAPK8NR1I2NR1I3RENSLC22A5STAT3THBDABI1ADORA2ACCKCHATGAD2GAMTGCGHTR3ALPLMAPK14PYYIRF3PRLTRPV4KCNH2SMPD2SOAT1TYRFASNPPARGTRPA1TRPV1VEGFAABATAPRTASLCATCBSGAPDHGYS1HAO1HDAC8HDCHMOX1HPKYNULTFLYZMAPK1MMUTMPOPYCR1SPRTPOTNFTRPV3DHCR7P3H1PGRPLG
Genes (77): ABAT ABI1 ADA ADORA2A ALOX5 APOD APRT AR ASL CAT CBS CCK CD40LG CHAT CRAT CRP CTSD DHCR7 EGFR EIF6 EPHX1 FASN GAD2 GAMT GAPDH GCG GFAP GPHN GSTM1 GYS1 HAO1 HDAC8 HDC HMOX1 HP HTR3A ICAM1 IFNG INS INSR IRF1 IRF3 KCNH2 KYNU LPL LTF LYZ MAPK1 MAPK14 MAPK8 MMUT MPO NCOA2 NR1I2 NR1I3 P3H1 PGR PLG PPARG PRL PYCR1 PYY REN SLC22A5 SMPD2 SOAT1 SPR STAT3 THBD TNF TPO TRPA1 TRPV1 TRPV3 TRPV4 TYR VEGFA
